Gene lists read by software from the paper's tables and supplementary files (Rummagene). Names were converted to human gene symbols, whatever the organism studied; row order is not kept.

Genes (9): THY1, CD44, ITGA1, PECAM1, ABCG2, ITGAV, CD47, CD34, NT5E
Column: 9275248.f2.docx-1-Protein

Genes (8): CD47, THY1, ABCG2, PECAM1, ITGA1, NT5E, ITGAV, CD34
Column: 9275248.f2.docx-2-Surface_marker

Paper: PMC5682086
